Paper: PMC7815856
Gene lists read by software from the paper's tables and supplementary files (Rummagene). Names were converted to human gene symbols, whatever the organism studied; row order is not kept.

Column: 13550_2021_Article_750.nxml--Target
Caption: for nanobody-based imaging. The molecular targets for nanobody-based tumor imaging are summarized in Table **1**  Nanobodies for molecular imagingHER17C12 (monovalent)7D12 (monovalent, bivalent)OA-cb6 (monovalent)HER211A4 (with IRDye 800CW)5F7GGC (monovalent)HER3HGFCEAMMRMMR 3.49 (monovalent)VCAM1VSIG4PD-L1CAIX
Genes (9): VSIG4 CD274 HGF ERBB3 CA9 VCAM1 EGFR MRC1 ERBB2
